Source: Rummagene, which extracts columns of genes from supplementary tables. Genes are given as human symbols even where the study used another organism, and not in the table's order.

Genes (1256): MRPL24, GLA, PISD, BCCIP, EMILIN2, GYG2, PTCH2, SLC35B4, ITPRIPL2, ABHD8, ZNF597, USP19, SOWAHD, SLC40A1, ARHGDIB, DTX2, CALHM3, PRR20D, FBXO2, AHNAK, MTURN, BRD10, CLYBL, SHROOM4, TBCD, LIPH, CCDC88A, H2AC11, B4GALT7, GPX2, KANK4, SLC15A3, RRAS, ARMS2, CLTB, CREB3L1, NUTF2, ALG5, ETV6, MAPK8IP2, IRF1, C1orf198, SUSD1, NEMF, PPP2R3B, RNF223, TEX14, ZNF891, SLC25A1, NCBP2AS2, MEOX1, PRM1, COQ5, TRAK2, CREG2, PDLIM1, SLC30A1, NBDY, MBP, ADRM1, PIK3R1, SCN3B, SLC19A1, ATRAID, UPF3B, PSPN, C6orf141, GNAI1, CYBA, BLOC1S3, SIGIRR, CAPN15, VAPB, PEAR1, IKZF2, RALGDS, TLR7, RAB9A, LOC102723996, ZNF28, TPST2, FUT3, CLIP2, JUNB, CAMSAP1, GRHL3, CPSF4, TMEM214, MTSS1, SOCS1, CKMT1A, SLC25A26, RPS6KA4, EEF2KMT, UPK3B, WDR4, FOXJ1, HOXC13, STARD3, SUCLG2, IDS, BIRC3, RASSF3, SPSB1, USP12, NUDT16, PPM1D, AOC2, GALK1, USB1, COL5A3, GUCY1A2, RTN4RL1, SERTAD1, SMOC2, APOC4, CLCN5, GEMIN6, TXNRD1, NUBPL, SAP18, ABHD4, FBLN5, E2F4, PRMT9, PTGES2, NIPAL3, MYRIP, GJC1, AGO4, ZNF101, FYB1, SLC4A11, SPHK1, CST7, CSHL1, HNRNPDL, SACK1A, MORN1, CCNE2, METTL9, UBLCP1, JAG1, WNT10B, DYNC2I2, VSIG10L, EIF4H, TRPV2, MCTS1, ENG, TCF7L1, MAP2K6, FABP3, SIK1, RRAD, SEMA5A, LPAR6, LTA, EPO, CMTM8, FGF1, RGS2, NHSL3, FXYD4, VAV2, KCNMB4, LY6G6F, NPPB, HTRA4, DHDH, QDPR, STOM, PRR20A, NT5DC1, YIF1B, EPN1, NPIPB2, TCF15, PCMTD2, ACE2, MRPL48, FLII, HNRNPD, DNPH1, FAM241A, SEPTIN5, ADORA2B, FBXO4, PPP1R14D, PSMD4, YWHAZ, OGFOD2, TCHHL1, BLOC1S2, LARP4B, UNC13B, RABL3, SLC6A12, MXRA8, MPC1, ZNF527, DNAJA3, SIAH2, KLRC3, CASP14, TRIML2, HCLS1, TMEM243, MAP1LC3B2, HSPB8, STAT1, SLC25A25, EID3, TMEM184A, ATG2B, SNTA1, LIF, G6PD, ABHD3, ERVV-1, TSPYL2, PRR15L, PCSK5, HPSE2, MTX2, FAXC, SEMA3B, OLAH, HIVEP3, JAG2, TWSG1, ARFIP2, TUBB, CSH2, TIMP1, YBX2, KLF15, SLC18B1, NCF4, INPP1, MICOS13, SLC25A16, IL27, TMEM109, DNASE1, FANCF, AQP3, POLR3C, DHX32, SLC25A53, LDHA, ENC1, PHYKPL, AKR7A2, HMGCS1, OXLD1, PLCXD1, LAMB3, ZNF865, MYRF, MAOA, NRP1, INHA, HMGN5, TREML1, FOS, ELMO3, LAYN, SMURF2, ZFPM1, MYH15, TCN2, SERINC5, SLC25A42, ARFIP1, ARHGEF37, GFOD2, NCF2, CXorf49, TMEM132A, PIWIL2, TRIM28, CATSPERG, ZYG11A, CGREF1, PPP2R2D, NFKBIA, ITPK1, DAG1, PRDM5, PCYT2, XYLT1, NBPF11, ISM2, MRPL12, PRTG, TMEM229B, ADAP2, HSD11B2, CORO6, FAM111B, ZDHHC12, ITGAL, PREPL, LATS2, SUPT3H, DEPP1, PSG9, PLOD1, SLC25A11, TBC1D24, ID1, GAS7, VPS28, CST6, TFAP4, MPI, MPIG6B, COTL1, NXPH3, RING1, DCP2, ABCC1, TBC1D5, SCYL3, HEMK1, CITED2, SLC7A11, PHF7, PTPN21, FBXW5, BTBD19, NANOS1, CD99, SLC52A3, ZYX, IQGAP2, ARFRP1, S100A7, WDR12, EPS8L2, SPP1, H6PD, ARID1A, TMED4, CD302, PCDH9, ABR, NUP88, ZSCAN20, ARID5A, TNF, MAF1, PYCR3, RER1, CTDSPL2, EPB41L5, ROR1, SMIM13, KREMEN1, AOPEP, SPCS1, VASN, SDK1, DLX4, SPRED2, ACER2, TNFRSF19, IFNL1, H1-4, CRIM1, ALOX15, CAVIN1, FARS2, FIBCD1, VTA1, TMEM40, CRTC2, STK17B, SUSD6, FUOM, HPD, PROSER2, CEMIP2, SLX9, FBXO44, CRIPT, WSB1, PDE6G, MEAK7, EXT2, MMD, SREBF1, GSR, EGR1, NDRG2, PEX39, MGMT, SLC29A2, TENM3, NAV1, B3GALT6, SEC11A, PCGF1, NR4A2, DPM3, C1QTNF6, HES6, FAM229A, ERVFRD-1, CRLF1, ALPK2, SLC10A3, YIPF2, CBLL1, CYP2W1, ARID3A, DOCK8, TOMM40, EFNB1, ZNF362, ART4, KISS1, SMG1, SUN1, SFN, SBSPON, ABCC2, CMSS1, YDJC, TRPV1, TMEM130, RGMA, CLK4, TFDP2, NIPSNAP3B, REX1BD, SPNS3, TPD52L2, PPP4C, FBXO32, USP29, STON2, RRM2B, NAT14, DDIT4, MAFA, MR1, SHANK2, PRDM1, IP6K2, WT1, SF3B4, NR2E3, SVIP, MAB21L4, FRA10AC1, MNMIP1, AMT, FCHO2, RUSC2, COL12A1, COL17A1, EEIG1, MORN3, CEBPA, LARGE2, SSBP3, TIMP3, TRAM2, TBC1D14, HAGHL, XYLB, SIGMAR1, SMARCD3, CSRNP1, DNASE1L1, MYL7, ARHGDIA, CIITA, SGK1, ZNF383, INPP5D, VMA22, AP2M1, PROB1, COL1A1, ZNF786, ZNF565, C1orf159, ACO1, LY6D, H1-0, NUDT8, ANXA6, CIDEC, WDR90, CYP2S1, TLE4, CENPH, KIF3A, TMEM223, SAP30, ARHGAP30, ABHD12B, PRR12, HKDC1, H2BC1, CEACAM1, ERMAP, COL7A1, DOK3, BIK, BCAT1, H2AC20, CSH1, AEBP2, PSTPIP2, TSEN15, TGM1, CCNG2, ZNF250, SEPTIN9, AEN, PEMT, CCDC85B, WDR26, MACROD1, VPREB3, ITSN2, S100A6, CCNE1, GMEB2, GJB5, PRICKLE1, DRC10, MAT2B, PTPA, SEPTIN8, LRRTM2, TENT4A, HSPB1, TATDN1, RTEL1, CITED4, BICD2, NEDD4L, C7orf33, LPCAT4, CEP63, MRPS6, IL34, GJB3, ROBO1, EPPK1, SYNE1, MANEA, KMO, CAPN6, CCNA1, BIN2, SGK3, CXCR2, CCL26, DNAJB4, SDF2L1, PCDHB8, NR4A3, CAMK2N1, SLC39A11, GCA, PPL, SLC26A8, CDKN1C, FHL2, PPP1R15A, ARV1, MYORG, SRD5A3, RAPGEF3, RPUSD1, LRRC19, PRR20B, KLHL5, NMNAT2, PTPRJ, RHPN2, NRP2, CCDC62, ADAM19, ENOX2, ITGB2, AP1M2, GBE1, NECTIN4, CCDC57, ACSF3, TREML2, KIAA0513, YPEL3, UNK, FERMT1, RGS10, ECM1, GDF1, C1orf216, EHD2, EFCAB10, DGKD, CBFA2T3, KCTD7, ASS1, MFAP2, CSF2RB, INSL4, AP1G2, UPB1, FOXM1, CEBPZOS, NOS3, SNCA, FAM107B, GPR87, ZNF559, CLDN22, CPS1, INPP5B, POC1A, GTF2A2, PLCB2, ARPC4, NXPE3, STX8, GPR37L1, DENND2D, RIC8A, RILPL2, SLC12A3, KCND1, MRPL16, KCNK4, ATG9B, DMRTA2, ZNHIT2, PPM1E, TTC9C, ABLIM2, BOP1, MYADM, SYTL3, SAT1, STXBP3, SLC7A8, SLC5A10, THEM5, ULK1, PUSL1, SLPI, CCDC125, SPAST, DLK2, FHIT, ANG, C11orf91, SCPEP1, ZNF280C, HEATR3, PODXL, IFITM2, RARG, SPEG, CNOT4, CMAS, ZNF521, ZNF613, ARL2, DUSP8, ATAD3C, TBX3, NRXN3, XNDC1N, SCAMP5, SLC33A2, NYNRIN, CDX2, PRXL2A, MYD88, TNFSF9, ANKRD1, ATL3, SCFD2, WDR47, GDPGP1, PMVK, CDKN2D, STK17A, TOR4A, PPIF, ZNF382, NDRG1, PMAIP1, GGT6, CRYAB, NDUFAF2, PLK2, HAPLN1, CSNK1D, USF2, MISP, ANKRD2, FXN, ITFG2, PLXDC2, ETNK2, INVS, SUSD2, TMEM38A, SEMA4G, CEP131, LRP10, FBXW4, UROS, GAN, PPP1R13L, TOLLIP, PLCB3, ZNF384, ZNF425, PIN1, RAB23, GSDME, PIEZO1, FAM110A, NET1, SLC12A8, GK, DPH5, SULF2, PAQR4, SAPCD2, LGALS3BP, TMEM129, ZFYVE21, WDR64, RAB30, NAALAD2, WTIP, CNPY4, TIMM9, GH2, EPOP, SPATA7, EVI5L, SLC48A1, TAMM41, TRIML1, PPP1R35, H4C3, FAHD1, PGRMC1, WASHC5, FASN, BBC3, MAPK7, MYO6, LGALS3, ZMAT3, CMKLR2, COMTD1, PARD6A, OPLAH, WWOX, HPDL, TNNI3, CCNL2, SRSF9, AAAS, DUSP4, STIM2, SMYD2, GSAP, DPP4, FOXI3, RAB40B, NENF, ABCC3, MSRB1, IFI27L1, ZNF880, CLMP, MECR, SMG5, EXTL2, CYS1, KRT9, TUBB2A, METTL26, FES, EPB41, NCMAP, SLX1B, SPOUT1, RGS16, LDLRAD3, L1CAM, TXN, VWCE, SFXN2, NHS, PDXK, POPDC3, CRIP1, ETFRF1, SRP9, FST, GFOD1, H1-5, SNAP29, KCNMB2, ADGRG3, HRK, TRPA1, LILRA4, GPRC5A, SLC26A2, GAST, FBXW7, LRRFIP1, KATNA1, ATF4, OTUD3, ASH2L, NEXN, B4GALT6, MIMS2, MUC5B, CDK2AP2, CCDC134, SCML1, PNRC1, RIPK2, ITGA2B, SIGLEC6, SAMD4B, SLC22A17, TP53INP2, CD151, RNF17, SMARCA1, TXNDC17, FAM178B, GAMT, ATF3, DAB1, FSAF1, IL1RN, CREM, HSD17B7, ZNF805, FNDC11, ACTN1, DTNB, RYR3, ZNF740, DMKN, KHDC4, ERI3, UGT2A1, AICDA, SQSTM1, TIGD7, SLC38A10, TAF6, YBX3, RAP1GAP, SLC39A14, RILPL1, ANTKMT, ANGPT2, RAB29, GJB4, USP13, GDF15, EEFSEC, HUS1B, KCTD11, ZNF552, RELB, DNAJB1, ARSI, ABCA12, NSG1, DUSP5, RNASE1, EPHA1, WDR87, JCAD, GSTO1, LYNX1-SLURP2, GPAM, MYEOV, LRPAP1, APLP1, ID3, PSKH1, TMEM191B, EFR3A, PML, PPP1R3G, SMARCAD1, CFD, STIM1, SHANK3, MARCKS, PRRC2A, TPT1, PLEKHM1, KIAA1549L, OFD1, RABL2A, AMH, SEPTIN14, IRF2, BCAM, S100P, S100A3, THEM6, NLRX1, C2orf92, CLIC4, HEXIM1, TMPRSS11F, CLDN15, STON1, UHMK1, CD320, DGCR8, SMCR8, MSH2, TDRP, GRIN2C, TLCD1, SMS, NFIA, PGD, RBL1, SRXN1, MYBL2, CKMT1B, ASXL2, EMP3, PIGQ, NDUFS4, BEX4, GTF3C5, SMYD3, GATA6, RHBDD2, DOP1B, MIER3, PTPN18, SLC45A3, CENPM, MCOLN2, CPT1A, ATP2A1, UBASH3B, MAP1LC3B, SPANXB1, PERP, PYROXD1, P3H4, LPCAT1, BLCAP, RC3H1, SOX15, MT1F, CHMP6, PLP1, ETV3, DEPDC5, FAAP100, KRT17, DHRSX, H2BC4, MAP3K14, SOX13, SDK2, SEMA6C, PAX5, TRAPPC9, UBXN11, NDUFA13, JADE3, GARIN1B, ADPRM, H2AJ, FOXC1, FRMD4A, ERMARD, MACROD2, NFKBID, JMJD4, RHBDF1, SELENOV, ARHGEF2, GTF2A1, EPHA2, DEGS2, SMDT1, ATOSB, ARF1, HINT2, CLEC7A, VAMP5, NSMCE1, SSB, WBP2, SLC66A3, RUVBL1, MARVELD3, RFXAP, SLC25A23, CLPTM1, PRRG4, OTX2, PHTF2, LY6G6C, AFF3, RNF24, GAS6, ARAP2, C12orf57, ABHD14A, DNMT3L, GMFB, ALPK1, MYL4, SAXO5, LETMD1, IQCE, CDR2L, RGCC, PRDX2, SPRY4, ATG2A, DDIT4L, CXorf49B, MBLAC2, PLAAT4, CHLSN, NIPA2, VNN2, PRR20E, PPP1R2, PHLDA1, RNF39, ANKRD33B, SPMIP8, AKR1C2, ZNF703, ST8SIA1, HSPB2, TNNC2, CYP4F3, COA1, PTGDS, A2ML1, ELAPOR1, OCRL, ARMH2, RIGI, NTAN1, SLC19A3, PLA2G2F, IRF2BP2, SLC27A5, NINJ1, NUDT18, MRPL58, LPXN, MLLT11, GCNT3, ASXL3, EBI3, PANK4, CUL3, RC3H2, KCNN4, AP4M1, HSF1, PPM1L, NT5C, MIF4GD, ALPG, PSEN2, TRIM63, MARCHF10, S100A5, TANC1, JUN, PPP1R18, PEX3, SLC6A9, FAM120AOS, LGALS7, CD22, EOLA1, IL1R1, AP5B1, RNF185, CLU, ATF6, NAIP, STC1, NIT2, C5orf22, CLCA2, ASPA, EPHX1, WASF3, SMAD3, NDUFAF3, PLCD4, PDZK1, NLRP12, KCTD13, ADAM17, TUSC1, CDH16, FAM76A, P2RX4, STAT3, TP53INP1, CHID1, LEAP2, SORD, CCN1, MDM4, SLC6A2, LGALS7B, NOTCH3, CHCHD7, KEAP1, PGS1, NFAT5, AARSD1, ATXN7L2, SH3BGRL, ALPP, ABHD11, KIF25, GOLGA8A, CAMKMT, PHYHIP, SERPINE1, PIGM, TJAP1, FDXR, KRT1, DLL3, HEG1, LGALS1, SLC6A19, LY6K, BHLHE40, MAGEF1, RHEBL1, KIAA0319L, CLMB, SEC14L4, DBN1, RYR1, LPAR5, IVD, SLC41A3, DUSP16, MICAL3, BFSP1, MAP7D2, SERPINC1, MSX1, SLC52A1, BCAT2, ASIC3, H1-10, GMDS, RASIP1, MFSD12, MLPH, MOSPD3, PSMB8, CENPP, ZBTB45, HECA, CALHM4, PDSS2, NUAK1, AASS, SLC16A5, ASIC1, FANCI, FNDC10, SCMH1, RASA2, MDK, OGDH, CFAP74, AGA, NDUFS7, CLDN4, ZNF404, HMGXB3, PYCR1, KALRN, CUZD1, CDO1, LIMS1, ZNFX1, MIXL1, SOCS3, THEM4, NRL, AGER, KIF13B, SORBS1, DCAF4, RIPOR1, MED10, ELOVL7, HGS, MOSPD1, CACNB3, SNX17, MRGPRF, PCSK9, CCDC167, PPY, KRT15, TBC1D9, FAM171A2, ACSM3, CGNL1, PAOX, CCN2, DYSF, DST, LTBR, HES2, BIRC7, ODC1, PALM, TMEM59L, SLC35H1, MFSD6, HBEGF
Column: 41416_2023_2247_MOESM3_ESM.xlsx-6_JAR_MLN_CP-ens_gene
Caption: 1c. A complete list is provided in Supplementary Fig. S4 and Supplementary Data Set **S1**  Supplementary Data Set

Genes (1251): EXTL2, CENPP, FYB1, LEAP2, TRPA1, FUOM, WDR26, ANGPT2, SUSD2, SCAMP5, TOLLIP, APOC4, ZNF527, SERPINC1, STX8, TCF7L1, CLTB, SERPINE1, RASA2, CACNB3, C5orf22, MYO6, SAP30, NINJ1, USB1, PYROXD1, SEC14L4, TBC1D9, COL7A1, EGR1, SOX13, PCYT2, PHTF2, SERTAD1, LRRC19, CKMT1A, EBI3, MRPL48, DNAJB4, COL5A3, PSMD4, PPP1R13L, SIGIRR, ERVFRD-1, DLK2, ABHD11, SPATA7, TRIML2, ARAP2, TP53INP2, SLC29A2, H2AC20, ZNF703, DNAJA3, RNF39, CLMB, HIVEP3, TNFRSF19, CCNL2, SREBF1, FXYD4, BIN2, GSTO1, NUDT18, BCAM, ZFYVE21, YDJC, CLIP2, TNNI3, ANKRD2, IL34, OLAH, AP1M2, GSR, MYL7, NHSL3, ERMARD, ASS1, KCTD7, ZDHHC12, CGREF1, CIITA, INPP1, SLC6A12, JMJD4, NIPA2, SQSTM1, CAPN15, TMEM214, CCDC125, SOWAHD, ARL2, NDRG2, AKR7A2, OFD1, ABHD8, ARV1, ZNF597, LATS2, E2F4, RFXAP, CCNE2, JUN, HRK, BCAT2, MMD, MGMT, PPP2R2D, RALGDS, KANK4, CSRNP1, TMEM223, PTPRJ, KCNMB2, DUSP4, LTBR, SCMH1, STARD3, NR4A3, SDK2, STIM1, CNPY4, RAB23, FAM120AOS, STXBP3, JADE3, WSB1, PRDM5, ARFRP1, UHMK1, SLC45A3, FOXC1, DEGS2, AOC2, AEN, GJB3, RGCC, FBXO2, PPM1L, TJAP1, CLEC7A, MAT2B, FOS, SEMA3B, TBC1D24, MEOX1, SGK3, MAB21L4, NT5DC1, TWSG1, GLA, RNF223, IQCE, NAT14, KCTD11, BFSP1, S100A7, EPO, DDIT4, ULK1, CDKN2D, ATF6, FNDC10, PPL, GRIN2C, CST6, EPHA2, WDR87, MDM4, TXNRD1, SFN, ZNF101, GTF2A1, CCNE1, SUPT3H, PTGDS, GSDME, ZBTB45, TMEM40, SLC25A26, H1-10, GK, ALPK2, ARHGEF37, SERINC5, MYBL2, MAP3K14, CLPTM1, SPMIP8, MPC1, GJB5, GAST, SPNS3, SLC52A3, NAIP, TMPRSS11F, SPSB1, CD99, YBX2, NCMAP, PLCD4, SUN1, SLC25A16, FGF1, FXN, ADORA2B, SLC18B1, NAALAD2, SLC10A3, EID3, LARP4B, SNX17, CSH2, S100A3, PLCXD1, STC1, PPP1R18, ZNF521, PAOX, GMEB2, PIGM, PSG9, ARPC4, BCAT1, ZNF280C, SLC39A11, CCDC167, SIGMAR1, RGS10, ASXL2, IL27, PLOD1, FAM76A, RILPL1, TIGD7, DUSP5, NPPB, NFKBIA, CMKLR2, NMNAT2, CCDC88A, RHBDD2, HNRNPD, PRMT9, NECTIN4, CITED2, VMA22, DEPDC5, ASPA, A2ML1, SPRY4, LPCAT1, HEATR3, FIBCD1, MACROD2, FBXW5, MARVELD3, CDH16, SLC6A2, SPANXB1, ELOVL7, SLC66A3, PEX3, C12orf57, ARFIP1, LIF, TEX14, ASXL3, NTAN1, FHL2, CAMSAP1, ETV3, VAV2, FAM171A2, IVD, TENT4A, SMCR8, BCCIP, H1-4, HAPLN1, PLEKHM1, TCF15, KIAA0319L, SBSPON, KATNA1, WDR64, S100A6, FAM107B, FBXO44, VAMP5, CLDN4, FNDC11, MSH2, TRAM2, XYLT1, NCF2, CHLSN, RNASE1, LRPAP1, NRL, TIMP3, SYTL3, CUL3, KRT9, PROB1, SELENOV, INPP5D, SMYD3, LRRTM2, NRP2, CST7, CEBPA, EOLA1, FES, ZNF880, NENF, NAV1, ACO1, RAB40B, CEMIP2, UPF3B, PPP1R2, TNNC2, MIER3, LPXN, HPDL, USP19, EFR3A, ARMS2, TFAP4, SLC12A8, LRP10, XYLB, B4GALT7, RRAS, MAP2K6, NDUFAF3, KCTD13, PRRG4, ADAM17, TRPV2, H2AJ, WDR47, KLRC3, ATP2A1, MYH15, MECR, FBXO32, EEFSEC, MAPK8IP2, CAPN6, FOXM1, AEBP2, IFNL1, EEIG1, C1QTNF6, MED10, CXCR2, BHLHE40, TIMP1, EMILIN2, ZYG11A, CASP14, PARD6A, ATG2B, DLX4, FBXW4, TMEM191B, PGD, ATXN7L2, SPRED2, STAT1, CCN1, H1-5, EPOP, YWHAZ, PPP1R15A, FASN, PSEN2, AOPEP, TLE4, ZNF552, LPAR5, HSPB1, RAB30, OPLAH, SMG1, KREMEN1, PCDHB8, FRA10AC1, CDR2L, MPIG6B, PLP1, PSTPIP2, YIPF2, PLK2, P3H4, GARIN1B, EPHA1, SPAST, KIAA0513, NDUFAF2, SLC25A25, OXLD1, AFF3, ASH2L, NEXN, AASS, LARGE2, RYR1, PRR20E, TREML2, ANKRD1, NDUFS7, MT1F, HBEGF, NEMF, TP53INP1, ALPK1, EPB41L5, CENPH, CEBPZOS, MRGPRF, ALOX15, SLC25A1, PPP1R3G, DNMT3L, TMEM109, SCML1, ITFG2, NUP88, SLC41A3, AGO4, TATDN1, CD320, WASF3, DNAJB1, DTNB, DPH5, TXNDC17, MIMS2, NFIA, LGALS7B, EFNB1, ABHD4, GDF15, PRR20D, ATOSB, DMRTA2, APLP1, SLC35H1, GRHL3, GAN, HSF1, CD22, VPS28, ARHGEF2, SEPTIN14, AP1G2, METTL26, GYG2, MISP, BRD10, SPHK1, USP29, RILPL2, ROR1, ARMH2, RNF185, HPSE2, SLC26A2, ITGB2, CD302, ATRAID, STK17A, ADAP2, FLII, ZMAT3, TSPYL2, PPM1D, PLCB3, JAG2, GBE1, HAGHL, CNOT4, ZNF891, RIC8A, TXN, SLC27A5, FAM111B, RNF17, RAPGEF3, NUBPL, MOSPD1, CLK4, CTDSPL2, DUSP8, MYD88, KMO, GPR87, CLYBL, YBX3, PANK4, SPP1, ITPK1, MRPS6, SLX1B, PYCR3, PRR20A, TAMM41, CCDC62, KRT15, ROBO1, IL1RN, AICDA, GAS7, GUCY1A2, CRIPT, PEMT, MRPL24, RARG, SORBS1, RUVBL1, PISD, WDR12, DENND2D, SOCS1, ERVV-1, TMEM129, ZNF865, DHX32, SAP18, KCNMB4, ZNHIT2, MRPL58, PRR12, PLAAT4, GAMT, HNRNPDL, LY6K, RIPK2, FDXR, DOCK8, LPCAT4, HSPB2, MUC5B, ARID3A, SLC52A1, LIPH, SHROOM4, G6PD, PRICKLE1, UGT2A1, SEPTIN5, SACK1A, ZYX, USP13, KALRN, HTRA4, COQ5, AGER, ATF3, NANOS1, CEP131, NIT2, SNAP29, RPS6KA4, CHMP6, ACER2, SCFD2, IFI27L1, HPD, VPREB3, RAB9A, NRP1, TREML1, NT5C, SRSF9, H2AC11, TLCD1, FOXI3, HSPB8, HEXIM1, CCDC134, PDSS2, TFDP2, OGDH, VTA1, PYCR1, CREM, CCNG2, TMEM59L, VASN, SUCLG2, ANKRD33B, SLC40A1, BEX4, CAVIN1, NOTCH3, UPB1, GDF1, C1orf159, TRAK2, PROSER2, INSL4, FAXC, TMEM132A, FUT3, L1CAM, ATAD3C, NBDY, MIF4GD, ABHD12B, EPS8L2, MTURN, NLRX1, COTL1, SMDT1, LGALS7, CMTM8, GALK1, SGK1, CFD, FOXJ1, SAT1, DHRSX, TMEM229B, FSAF1, NHS, CYP2W1, MYL4, PLCB2, CITED4, DYSF, SMARCAD1, PREPL, PTPA, ENG, COL17A1, KCNK4, SLC35B4, TAF6, SDF2L1, ABCA12, NDUFS4, BOP1, HGS, SLC38A10, BLCAP, SH3BGRL, GDPGP1, OTX2, SMYD2, CLCA2, PRRC2A, ZNF384, LAYN, RIPOR1, IQGAP2, LGALS3BP, C2orf92, MCOLN2, B4GALT6, ZNF559, CCN2, CLU, C6orf141, PML, CORO6, GCA, ABHD3, COL12A1, PGS1, CRIP1, PDZK1, PCSK9, ETFRF1, NR4A2, ZNF28, SAPCD2, LDHA, SRXN1, PPY, ANG, ARHGDIB, WDR4, CLMP, GJC1, SRP9, AP5B1, PSPN, FHIT, ASIC3, RGS2, ERI3, H1-0, KCND1, BBC3, IP6K2, PRXL2A, CALHM4, CHCHD7, SCN3B, MAFA, GPRC5A, NIPAL3, SAXO5, TLR7, DEPP1, MTSS1, PALM, BLOC1S3, TUBB, ENC1, ART4, INVS, PNRC1, FBXW7, ZNF786, TENM3, GPX2, TUSC1, PUSL1, MCTS1, NCBP2AS2, HEG1, TRPV1, SLC6A9, KRT1, EVI5L, SLC7A11, NXPE3, MLLT11, ERMAP, VNN2, HMGCS1, ARHGAP30, SLC16A5, CRTC2, STK17B, ATG9B, HES2, BIRC3, TPST2, THEM5, PIK3R1, MIXL1, PSKH1, CCDC85B, NEDD4L, NSMCE1, MAPK7, MICAL3, UPK3B, CAMKMT, AARSD1, LYNX1-SLURP2, MFSD12, MYEOV, GPAM, ZNF613, SMARCD3, ALPG, CD151, JAG1, MARCKS, UNC13B, RYR3, CKMT1B, TBCD, NXPH3, TRIM28, MARCHF10, PSMB8, IFITM2, SLX9, AQP3, KEAP1, YIF1B, EPPK1, VAPB, RING1, GEMIN6, HKDC1, FERMT1, SLC15A3, RHEBL1, CATSPERG, SLC7A8, GTF2A2, TIMM9, NDRG1, SLC25A53, ZNF383, CAMK2N1, CLCN5, QDPR, SNTA1, SLC19A3, CENPM, GAS6, TRIML1, FAM178B, MYORG, ADRM1, PHLDA1, AP2M1, MXRA8, MFAP2, KCNN4, IKZF2, PPP1R14D, DLL3, OTUD3, ITSN2, IL1R1, NUAK1, TGM1, SMURF2, DOK3, LTA, RABL2A, RC3H1, ZNF362, SMIM13, CPT1A, CMSS1, FRMD4A, OGFOD2, SUSD6, AHNAK, MANEA, HECA, ATF4, GATA6, USF2, NSG1, RNF24, EEF2KMT, IGSF9B, ABCC2, SMOC2, HUS1B, STIM2, SLC33A2, PGRMC1, AMT, PIN1, KLF15, FAM229A, CXorf49B, MORN3, STON1, TRIM63, SMS, GTF3C5, YPEL3, KLHL5, GSAP, TANC1, PIWIL2, IRF1, MSX1, CBFA2T3, DGKD, IDS, PTPN18, ID1, SSBP3, PHYKPL, CLIC4, ITPRIPL2, CYP2S1, HES6, TDRP, MYRF, MRPL12, ISM2, MEAK7, RAB29, TBX3, HSD11B2, SOX15, JCAD, STON2, SYNE1, UNK, NYNRIN, DAG1, BIRC7, CSHL1, MRPL16, PDXK, PRR15L, CYBA, MNMIP1, EPHX1, FAM241A, SPCS1, ACSF3, SLC6A19, EPB41, C7orf33, STOM, PPP1R35, SEC11A, CLDN15, SEPTIN8, PTCH2, RUSC2, ARF1, CEACAM1, SLC5A10, SLPI, DCAF4, LAMB3, PERP, CRLF1, ENOX2, DRC10, S100A5, THEM6, SIGLEC6, FABP3, DOP1B, ODC1, DCP2, FAAP100, PHYHIP, PLA2G2F, ABCC1, WBP2, ZNFX1, RTN4RL1, MAGEF1, MICOS13, USP12, ACSM3, CFAP74, MBLAC2, FAM110A, RHPN2, KISS1, HINT2, ETV6, MAOA, SLC30A1, NOS3, PPIF, TUBB2A, CDO1, CREG2, DYNC2I2, PCSK5, CHID1, H4C3, NRXN3, ARID1A, CYS1, ARFIP2, THEM4, C11orf91, SCPEP1, SLC48A1, NDUFA13, ALPP, TMEM243, FBLN5, RRM2B, TMEM130, PTGES2, CSF2RB, SPOUT1, POPDC3, MTX2, ANXA6, MPI, GCNT3, ALG5, LIMS1, NUTF2, SLC22A17, FST, ABLIM2, H2BC1, C1orf198, CDK2AP2, SMG5, MACROD1, VWCE, HMGN5, AKR1C2, LY6G6C, PPP2R3B, GNAI1, ST8SIA1, PODXL, ZFPM1, PPP4C, DTX2, WNT10B, CSNK1D, ABHD14A, SLC19A1, MOSPD3, GH2, NUDT16, NIPSNAP3B, FCHO2, DBN1, TRAPPC9, HSD17B7, DGCR8, FANCF, ZNF565, ARHGDIA, CPSF4, RHBDF1, GPR37L1, LY6G6F, SEPTIN9, AAAS, MORN1, GGT6, C1orf216, DDIT4L, ASIC1, TOR4A, UROS, ZNF425, BICD2, BTBD19, CCNA1, TSEN15, LETMD1, SRD5A3, CSH1, TCHHL1, CRIM1, SLC25A23, EIF4H, COA1, RGS16, NET1, ABCC3, SMAD3, GMFB, LRRFIP1, BIK, PMAIP1, SEMA5A, P2RX4, DMKN, RASSF3, POLR3C, ZNF382, LDLRAD3, CIDEC, VSIG10L, SEMA4G, TMEM184A, NBPF11, DNASE1, METTL9, MDK, IRF2BP2, SEMA6C, WASHC5, ABR, EHD2, MT-ND6, SAMD4B, LPAR6, DNASE1L1, RAP1GAP, NUDT8, EFCAB10, RASIP1, AGA, WWOX, ACE2, ZSCAN20, SLC39A14, PDLIM1, ADAM19, ZNF404, REX1BD, GMDS, SHANK3, KHDC4, SLC25A42, CUZD1, CCL26, RELB, PCGF1, B3GALT6, RABL3, SFXN2, SULF2, SLC26A8, ANTKMT, DST, PEX39, GJB4, UBLCP1, WDR90, SOCS3, CALHM3, CREB3L1, SSB, BLOC1S2, ZNF740, RTEL1, PEAR1, ID3, EMP3, H6PD, EXT2, PRR20B, TPT1, JUNB, TBC1D5, MSRB1, ITGA2B, PRDX2, CRYAB, FAHD1, MYADM, UBASH3B, LGALS1, TNFSF9, HMGXB3, CEP63, TMED4, PCDH9, PIGQ, RC3H2, UBXN11, ADGRG3, MLPH, CDKN1C, DPM3, WTIP, CGNL1, TMEM38A, RGMA, FANCI, PRTG, OCRL, ZNF250, PHF7, RIGI, CMAS, GFOD2, KRT17, CPS1, ATG2A, ARSI, LILRA4, CXorf49, KIF3A, CYP4F3, PAX5, TCN2, SLC25A11, GOLGA8A, TPD52L2, SORD, TTC9C, STAT3, NPIPB2, GFOD1, MBP, RBL1, ATL3, MFSD6, RPUSD1, ARID5A, PPM1E, AP4M1, SVIP, KIAA1549L, FARS2, ELAPOR1, TBC1D14, RRAD, POC1A, MAP1LC3B, RER1, DNPH1, SPEG, SLC12A3, HOXC13, ADPRM, PMVK, TNF, EPN1, CCDC57, SIK1, PLXDC2, CBLL1, KIF25, ITGAL, ACTN1, IRF2, INPP5B, PRM1, PIEZO1, COMTD1, SNCA, DAB1, NCF4, ELMO3, NLRP12, PAQR4, NFAT5, WT1, NR2E3, PCMTD2, AMH, LY6D, MYRIP, KIF13B, HEMK1, SF3B4, CDX2, DHDH, DPP4, MAP1LC3B2, SUSD1, INHA, MR1, S100P, MAP7D2, COL1A1, FBXO4, MAF1, SHANK2, ETNK2, SCYL3, SIAH2, ECM1, HCLS1, SLC4A11, CLDN22, SDK1, LGALS3, SMARCA1, ZNF805, PRDM1, DUSP16
Column: 41416_2023_2247_MOESM3_ESM.xlsx-6_JAR_MLN_CP-ext_gene
Caption: 1c. A complete list is provided in Supplementary Fig. S4 and Supplementary Data Set **S1**  Supplementary Data Set

Genes (6): WBP2NL, NAE1, LHB, OR2W1, CCL1, CLDND2
Column: 41416_2023_Article_2247.pdf-1-Unnamed_1

Genes (7): TUBB, PRNP, TEX19, RPRM, DMC1, SACK1D, CDC34
Column: 41416_2023_2247_MOESM1_ESM.pdf-6-MCM6
Caption: to Joung et al. [32]. The human CRISPR activation (SAMv2) plasmid library (Supplementary Table **S1**)  Supplementary Figures

Genes (7): KIFC1, KIF18A, AURKA, TUBB4B, CCNA1, NDC80, BUB3
Column: 41416_2023_2247_MOESM1_ESM.pdf-6-MCM6_1
Caption: to Joung et al. [32]. The human CRISPR activation (SAMv2) plasmid library (Supplementary Table **S1**)  Supplementary Figures

Genes (6): ARID3A, RTEL1, MCTS1, SUN1, AGO4, EPB41
Column: 41416_2023_2247_MOESM1_ESM.pdf-12-POC1A
Caption: to Joung et al. [32]. The human CRISPR activation (SAMv2) plasmid library (Supplementary Table **S1**)  Supplementary Figures

Paper: PMC10241889 (part 3 of 3)
